Paper: PMC11412846
Gene lists read by software from the paper's tables and supplementary files (Rummagene). Names were converted to human gene symbols, whatever the organism studied; row order is not kept.

Column: Table1.docx-0-Gene
Genes (8): ABCB1, ABCG2, CYP3A4, CYP3A5, NR1I2, POR, PPARA, VDR
